Paper: PMC5002927
Source: Rummagene, which extracts columns of genes from supplementary tables. Genes are given as human symbols even where the study used another organism, and not in the table's order.

Column: supp_mcs.a000992_Table_S2_osteosarcoma_mutect_variants.xlsx-Sheet1-Gene_name
Caption: Supplemental Material
Genes (290): ABCC1 ABCG2 ACSF3 ADAM11 ADAM12 ADAMTSL1 ADGRV1 AGO2 AKT3 ALDH3B2 ALK ALKBH2 ALPK1 ANTXR2 APOBR ASH1L ATP2A1 AURKAIP1 BIRC3 BLTP3A BMP6 C10orf53 C19orf47 CACNA1C CACNA1I CALB2 CAMSAP2 CAST CATSPERG CC2D2B CCDC141 CCDC146 CCNI CD84 CDC42BPG CDH13 CELA3B CELF2 CELSR1 CEP72 CFAP298 CFH CHD2 COL11A1 COL13A1 COL15A1 COL1A2 COL4A4 COL6A5 CSF3 CSF3R CSMD1 CTNND1 CTSC CYP4F8 DHRS4L2 DHX38 DIP2B DOCK6 DOK5 DPEP1 DPP10 DRC1 DYNAP EIF4ENIF1 EP400 EPHB1 ERCC3 ERI3 ERICH6B ERVV-1 EVL EYS F13A1 F5 FABP7 FAT3 FGGY FGL2 FIBCD1 FKBP10 FLG2 FOXL1 FRAS1 FRY FZD10 GFM1 GIPC3 GJB1 GLO1 GLYR1 GOLGA8F GOLGA8G GOLPH3 GPA33 GRIK2 HGSNAT HHEX HHLA1 HMGCR HOXA9 HOXC4 HOXC5 IFT140 IGF2BP1 IL22RA2 IMMP2L INSRR IQCJ IQCJ-SCHIP1 IRAK2 IRS1 KAT8 KATNB1 KCNK3 KCNQ4 KCTD21 KIR2DS2 KIR3DS1 KMT2C KRABD3 KRT80 KRTAP10-4 KRTAP10-6 LAMP3 LEMD2 LIN28B LMOD2 LPIN2 LRRC28 LRRN3 LRWD1 MALL MAML1 MARS2 MEAK7 MEI1 MGAT5 MKRN3 MPDZ MPZ MS4A1 MTR MUC12 MUC16 MUC19 MUC2 MYPN NBPF1 NFASC NICN1 NLRC5 NLRP3 NMNAT2 NOVA2 NPAP1 NSG2 NTRK1 NUP188 NWD1 OBSCN ODAPH OPLAH OR2L13 OR2L8 OR5AR1 OR5K4 OR6T1 OSBPL6 P2RX7 PAPPA2 PAPSS1 PCDH10 PCDH19 PCDH7 PCDHGA1 PCDHGA10 PCDHGA11 PCDHGA12 PCDHGA2 PCDHGA3 PCDHGA4 PCDHGA5 PCDHGA6 PCDHGA7 PCDHGA8 PCDHGA9 PCDHGB1 PCDHGB2 PCDHGB3 PCDHGB4 PCDHGB5 PCDHGB6 PCDHGB7 PCDHGC3 PCF11 PCLO PCMTD1 PENK PF4 PFKFB4 PGM5 PHC2 PKHD1 PLCXD3 PLEK PLEKHA7 PLEKHG6 PLIN4 PLOD2 PLXDC1 PLXNB2 PMEL POLR1B POLR2J3 PRKCB PRKX PRR27 PTN RAB8B RAD18 RBM17 RDH10 RFX2 RHPN2 RIMS3 RNF125 RNF213 RRP7A SDCBP SEMA6B SGCB SGIP1 SGPL1 SH3BGR SHROOM2 SLC17A4 SLC1A7 SLC25A53 SLC30A9 SLC33A1 SLC38A7 SLC9A3 SNCA SORL1 SOWAHC SOX9 SPDYE1 SPDYE2 SPDYE2B SPEN SPOCK2 SRSF6 SSH1 SSTR1 SSUH2 STK38 STXBP5 SYNE1 TAF6L TAOK3 TBX3 TELO2 TLE3 TMCO5A TMX2 TRAPPC10 TRIM54 TRIM55 TSPEAR TUBA3D UBE4B UGT3A1 UNC79 USP20 VPS35L VSIG1 VWA5B1 WDR87 XRN1 ZBTB17 ZCCHC18 ZFHX3 ZGRF1 ZNF512 ZNF595 ZNF614 ZNF718 ZNF773 ZNF804A
